Paper: PMC8962553
Gene lists read by software from the paper's tables and supplementary files (Rummagene). Names were converted to human gene symbols, whatever the organism studied; row order is not kept.

Column: 13023_2022_Article_2293.nxml--Gene
Caption: From **1**  Summary of the clinical and molecular findings of studied subjectsPOGZFBN1COL1A1NF1ANKRD11COL11A1GLI2TP63PTPN11FBN2FGFR2RYR1
Genes (12): POGZ FBN2 FGFR2 RYR1 PTPN11 NF1 GLI2 ANKRD11 COL11A1 COL1A1 TP63 FBN1
